Paper: PMC7386963
Source: Rummagene, which extracts columns of genes from supplementary tables. Genes are given as human symbols even where the study used another organism, and not in the table's order.

Column: medi-99-e21163-s001.docx-0-Supplementary_Table_1_Univariate_Cox_regression_analyses_of_all_ARGs_in_laryngeal_cancer_by_The_Cancer_Genome_Atlas_TCGA
Caption: Supplemental Digital Content
Genes (221): AMBRA1, APOL1, ARNT, ARSA, ARSB, ATF4, ATF6, ATG10, ATG101, ATG12, ATG13, ATG14, ATG16L1, ATG16L2, ATG2A, ATG2B, ATG3, ATG4A, ATG4B, ATG4C, ATG4D, ATG5, ATG7, ATG9A, ATG9B, ATIC, BAG1, BAG3, BAK1, BAX, BCL2, BCL2L1, BECN1, BID, BIRC5, BIRC6, BNIP1, BNIP3, BNIP3L, CALCOCO2, CAMKK2, CANX, CAPN1, CAPN10, CAPN2, CAPNS1, CASP1, CASP3, CASP4, CASP8, CCL2, CCR2, CD46, CDKN1A, CDKN1B, CDKN2A, CFLAR, CHMP2B, CHMP4B, CLN3, CTSB, CTSD, CTSL, CX3CL1, CXCR4, DAPK1, DAPK2, DDIT3, DIRAS3, DLC1, DNAJB1, DNAJB9, DRAM1, EDEM1, EEF2, EEF2K, EGFR, EIF2AK2, EIF2AK3, EIF2S1, EIF4EBP1, EIF4G1, ERBB2, ERN1, ERO1A, FADD, FAS, FKBP1A, FKBP1B, FOS, FOXO1, FOXO3, GAA, GABARAP, GABARAPL1, GABARAPL2, GAPDH, GNAI3, GOPC, GRID1, GRID2, HDAC1, HDAC6, HGS, HIF1A, HSP90AB1, HSPA5, HSPA8, HSPB8, IFNG, IKBKB, IKBKE, IL24, IRGM, ITGA3, ITGA6, ITGB1, ITGB4, ITPR1, KIF5B, KLHL24, LAMP1, LAMP2, MAP1LC3A, MAP1LC3B, MAP1LC3C, MAP2K7, MAPK1, MAPK3, MAPK8, MAPK8IP1, MAPK9, MBTPS2, MLST8, MTMR14, MTOR, MYC, NAF1, NAMPT, NBR1, NCKAP1, NFE2L2, NFKB1, NKX2-3, NLRC4, NPC1, NRG1, NRG2, NRG3, P4HB, PARP1, PEA15, PELP1, PEX14, PEX3, PIK3C3, PIK3R4, PINK1, PPP1R15A, PRKAB1, PRKAR1A, PRKCD, PRKCQ, PRKN, PTEN, PTK6, RAB11A, RAB1A, RAB24, RAB33B, RAB5A, RAB7A, RAC1, RACK1, RAF1, RB1, RB1CC1, RELA, RGS19, RHEB, RPS6KB1, RPTOR, RUBCN, SAR1A, SERPINA1, SESN2, SH3GLB1, SIRT1, SIRT2, SPHK1, SPNS1, SQSTM1, ST13, STK11, SUPT20H, TBK1, TM9SF1, TMEM74, TNFSF10, TP53, TP53INP2, TP63, TP73, TSC1, TSC2, TUSC1, ULK1, ULK2, ULK3, USP10, UVRAG, VAMP3, VAMP7, VEGFA, VMP1, WDFY3, WDR45, WDR45B, WIPI1, WIPI2, ZFYVE1
